Source: Rummagene, which extracts columns of genes from supplementary tables. Genes are given as human symbols even where the study used another organism, and not in the table's order.

Genes (13): CD19, CD22, CD33, CD37, CD70, CD74, CEACAM5, ERBB2, FOLH1, GPNMB, NCAM1, SDC1, TNFRSF8
Column: AMS-16-5-35864.nxml--Target
Caption: based on ADCs, which are in various stages of production, can be seen in **Table II**  Different types of drugs designed based on ADCs that are at different stages of clinical confirmationCD74CD33CD22CD19CD138MesothelinDS6CD56HER2CD37CD70CD30CD79bGPNMBPSMAAGS-5CEACAM5

Paper: PMC7444717
